Gene lists read by software from the paper's tables and supplementary files (Rummagene). Names were converted to human gene symbols, whatever the organism studied; row order is not kept.

Genes (5): DNMT1, FAR2, TRIM59, USP54, ZC3H18
Column: 41467_2023_37572_MOESM4_ESM.xlsx-Predictions-protein_name
Caption: Dataset 1

Genes (47): ACSL3, ARF6, ARL6IP6, ATP1B1, BAG5, BZW2, C1orf50, CDK5RAP2, CENPF, CEP250, CLIP4, COQ8B, DPY19L1, EDEM3, EIF4H, GNB1, GNG5, GOLGA2, GOLGA7, GORASP1, HS2ST1, ITGB1, LARP1, MPHOSPH10, MRPS2, NPC2, PCSK6, PDZD11, PLEKHF2, POR, PRKACA, PRRC2B, PUSL1, PVR, RALA, RETREG3, SNIP1, TAPT1, TIMM10, TIMM10B, TIMM29, TIMM8B, TLE1, TSLIG3A, TUBGCP3, UBAP2, ZNF503
Column: 41467_2023_37572_MOESM6_ESM.xlsx-bottom_100_predictions-gene
Caption: Dataset 3

Genes (7): DNMT1, ERC1, FAR2, FBN2, TRIM59, USP54, ZC3H18
Column: 41467_2023_37572_MOESM5_ESM.xlsx-top_100_predictions-gene
Caption: Dataset 2

Paper: PMC10082765
